Gene lists read by software from the paper's tables and supplementary files (Rummagene). Names were converted to human gene symbols, whatever the organism studied; row order is not kept.

Genes (23): ANG, IGFBP7, PLAT, TIMP1, CSF2, CCL20, CSF1, IGFBP3, MMP3, IL6, MMP1, CXCL1, ADAMTSL4, ACTB, ANGPTL4, CXCL10, IL1A, ATG16L2, CXCL9, TNFRSF11B, CXCL11, SERPINE1, IGFBP5
Column: ccr-23-2378_supplementary_table_s2_suppts2.xlsx-Sheet1-Supplementary_Table_2_Sequences_of_primers_and_shRNAs

Genes (53): ARNT2, CDK1, DAAM2, NUF2, SCN7A, ASF1B, ITGA10, CENPI, CDC45, KIF26B, COL15A1, SPAG5, KIF14, E2F8, KIF18B, UBE2C, KIF15, FBXO43, NEIL3, KIF2C, HJURP, KIFC1, ZNF367, CCL11, TYMS, CLSPN, PDE5A, AVIL, MND1, EXO1, RAD51AP1, NCAPG, MXRA5, SPC25, TCF19, PBK, A2M, TOP2A, BRCA1, AURKB, RTKN2, PSMC3IP, KIF4A, SKA1, DEPTOR, RAD51, SYNPO2L, SPC24, SEMA3D, DTL, BLM, RAD54L, CDCA5
Column: ccr-23-2378_supplementary_table_s5_suppts5.xlsx-Sheet1-Supplementary_Table_5_Transcripts_changed_relative_to_quiescence

Genes (47): TIPARP, KLF4, MYLIP, ATF3, ALOXE3, IL6, DUSP5, TRIB1, TMEFF2, PPP1R15A, IER3, PTGS2, CLDN1, C11orf96, CUBN, HMGCL, CXCL3, C21orf91, ENOX1, NR4A3, IL20, BCL2A1, NFIL3, OTUD1, AOC2, RASD1, FOXQ1, NFKBIA, CSRNP1, IL24, RNF122, SH2D3C, PIM3, NR4A2, RHOB, SLC35F1, KCNIP4, NFKBIZ, MAFF, CXCL2, ADRB2, TPPP, DUSP1, IL6R, SLC14A2, ITPRIP, PPIF
Column: ccr-23-2378_supplementary_table_s5_suppts5.xlsx-Sheet1-Unnamed_1

Genes (40): SLC2A5, GPR146, TROAP, ITGA10, TSNAXIP1, KIF4A, A2M, SPC24, CYP26B1, PBK, KIF14, MKI67, DAAM2, EVI2B, CLDN11, KIF18B, MND1, KIF2C, UBE2C, DEPP1, AK4, HJURP, ARNT2, KRT18, COL15A1, NEURL1B, KIF15, AVIL, FBXO43, NUF2, CCL11, KIFC1, RAD54L, RTKN2, CTHRC1, LIMS2, NEK2, AURKB, CDCA3, TOP2A
Column: ccr-23-2378_supplementary_table_s5_suppts5.xlsx-Sheet1-Unnamed_3

Genes (39): IL33R, DUSP5, PPIF, AOC2, C21orf91, CUBN, SLC14A2, NFKBIZ, IL20, MAFF, CSRNP1, TNXB, GCOM1, C11orf96, ALOXE3, TPPP, SLC35F1, IL6, KLHL29, OTUD1, PPP1R15A, PHOSPHO1, MFSD2A, ADRB2, HMGCL, FOXQ1, CXCL3, TCP10L, IL6R, KLF4, ENOX1, NR4A3, CXCL2, PTGS2, CRISP3, TIPARP, NFIL3, SH2D3C, ATF3
Column: ccr-23-2378_supplementary_table_s5_suppts5.xlsx-Sheet1-Unnamed_4

Genes (159): TCF19, ADM, EFNA3, PLEKHA6, CXCL10, CXCL11, BNIP3, FST, XRCC2, DOK3, PPFIA4, PLIN2, PDK1, JAM2, CCN4, SIRPB1, PDE1C, VKORC1, SIRPG, BLM, ENTPD1, GOLGA8A, TRIM9, ARRDC4, ATG16L2, MND1, KIF18B, BRCA1, TG, LOX, IGFBP7, ASF1B, CCL11, ADAMTSL4, FAM162A, UBE2C, EPHA3, POFUT4, RAD51AP1, SLC2A5, CSF1, LIMS2, F3, RAD54L, ADAMDEC1, ZNF367, DTL, IRF9, NCAPG, MAP6D1, SVEP1, ZNF395, PSMC3IP, CD226, ZP1, COL6A3, RTKN2, P4HA1, ALPL, ALKBH6, TNFRSF11B, CCN5, PLAT, CLSPN, POLQ, CREG2, APLN, CA9, RIMKLA, RAD51, ABCA13, LDHA, CD53, RTEL1, FAT2, DPT, SPRY1, ZSWIM5, HEPH, ARHGEF37, EXO1, TNS1, HSD17B6, OAS3, ENO2, TYMS, PKMYT1, TFEC, PRSS53, PRRT2, BEND5, MFAP5, AK4, TMEM45A, FBXO43, SERPING1, ZNF681, AVIL, CDC45, PPP1R3C, KIF15, WNT5B, MMP3, E2F8, DCN, PLOD2, SERPINE2, OAS1, CFAP96, NDRG1, GIPC2, THBS1, CHTF18, FAM24B, ABCB5, ITGA10, ARL10, AURKB, RSAD2, GLYATL2, IGFBP3, CCNE2, ANO7, MNMIP1, CP, CDCA5, ANGPTL4, MUC1, CYP26B1, ARNT2, STC1, SPAG4, GPR19, MAMDC4, GAS6, HAS2, HOXA13, GLYATL1, BAIAP3, FGF11, COL14A1, SLC23A3, KIFC1, TMEM158, TNFSF13B, PADI1, RASSF2, PTGS1, SLC2A1, P4HA2, GPR146, LGI3, DEPP1, E2F1, TOP2A, SAA2, PFKFB4, SEC31B, CD34
Column: ccr-23-2378_supplementary_table_s5_suppts5.xlsx-Sheet1-Unnamed_6

Genes (62): CXCL2, KLF6, DUSP2, C11orf96, MYLIP, DUSP5, C21orf91, THAP2, HMGCL, EGR1, ADRB2, NFIL3, TRIB1, PPP1R15A, CREB5, KLF4, ATF3, DMGDH, CRISP3, PHOSPHO1, PMAIP1, OSR2, CXCL3, TPPP, TMEFF2, OTUD1, VAMP8, SPRY2, PGF, INPP5J, SH2D3C, FOXQ1, IER3, ENOX1, PTGER4, KLHL29, SOCS2, NFKBIZ, HRH4, DUSP8, FSIP2, NR4A2, ASTL, KLF9, TTC29, AHRR, SLC14A2, DUSP1, CSRNP1, TIPARP, GATA2, AZGP1, ST6GALNAC2, PAK3, H1-0, RHOB, LONRF3, PPIF, IER2, ATP6V0D2, TLR5, IL20
Column: ccr-23-2378_supplementary_table_s5_suppts5.xlsx-Sheet1-Unnamed_7

Genes (304): CD53, PADI1, ADAMTS9, GIMAP5, CXCL5, CRYM, KCTD11, PLIN2, ESM1, INHBA, KCNQ3, HOMER1, PRSS53, DRAM1, EGLN1, HERC6, SERINC2, BNIP3, CSF2, MTSS1, DHRS13, STAT4, SAMSN1, BAIAP3, RCSD1, POU2F2, SYTL3, OR9Q1, C2orf72, CPNE4, IL1B, PDC, RHOU, NAGS, HOXA13, CP, KIAA1755, FGF2, EFNA3, SEMA7A, FGF7, NAT2, TREM1, ANO7, ACP3, GYS1, SLAMF8, NR1H4, LRMDA, SLA, IL1RN, ARLN, ISM2, OLR1, PLXNA4, SLC38A5, CYP26B1, CDA, SLAMF9, CXCL9, MMP10, ADAMTSL4, TRIM9, GPR146, VEGFA, MAMDC4, MUC13, SPAG4, CREG2, CCDC73, RSAD2, SERPINB3, LDHA, C8B, MMP8, SIRPB1, F3, CD163, MNMIP1, CSF3, PDK1, TDRD9, FOLR3, CES1, CXCL11, PTGS1, ARHGEF37, G0S2, USP18, PPP1R3C, BATF2, COL27A1, IFIT1, NDRG1, TMEM158, AMPD3, RASGRP3, PDK3, IFIT3, MUC1, OAS3, FHOD3, MYOC, CDCP1, DOK3, KRT79, SEC14L2, NLRP3, PITPNC1, ZSWIM5, PCDH12, WFDC3, DUSP6, ALPL, MT2A, CA9, DRGX, SCARA5, AK4, LAMB3, SERPINI2, SERPING1, STC1, PLAT, IL6, DHRS2, CLEC5A, ZNF175, BNIP3L, TRPA1, IL1A, OAS1, FCER1G, C6orf58, ADM, KCNJ15, SMPD3, PDGFRA, NLRP10, MRGPRX3, TFPI2, NT5E, IGFBP3, SLC39A14, BCAS1, ABCA13, BEND5, KRT75, IL12A, CXCL10, PKD1L1, PPFIA4, DIPK2A, IL7R, YY2, SERPINB10, ADAMDEC1, WFDC10B, LGI3, MGLL, FGF11, CYP11A1, LRIG1, TMEM156, SERPINB4, ZC3H11D, RIMKLA, SNTB1, OAS2, PRLR, KYNU, CXCL1, DAZL, PANX1, ALOX5AP, A2M, LIF, CRYAB, CDCA2, KCTD4, COLEC10, LAMC2, IL19, ARRDC4, HMGA2, TMEM171, PSG6, MAP6D1, TNFRSF8, KRT34, AQP9, TGM2, INSIG2, ZP1, HAS2, RNF144B, PGK1, ABCB5, TECTB, TNFRSF11B, AKAP12, RASSF2, CYP27B1, TG, ZP3, SERPIND1, CCN4, SERPINA9, IFITM10, FAM162A, MORC1, ENO2, JAM2, MACROD2, TNIP1, HLA-DRB5, ERC2, PRL, FRMPD2, ALDH1A2, CD68, FST, CCL20, ZNF470, GPAM, SVEP1, TMEM45A, DEPP1, GPR68, LPO, PRRX1, GNG11, OASL, CST2, SEMA4D, CFAP96, MARCO, AGPAT5, IDO1, LIPK, IL33, CD44, SLC22A2, MMP1, AADAC, MYBPC1, POFUT4, RAET1E, GATM, ESR1, IL36RN, LCE3D, ANKRD37, APLN, P2RY1, PLOD2, COL28A1, CDH11, GLYATL1, SAA2, RAB20, FAT2, RNASE7, COL15A1, HSD11B1, DNAH17, PILRA, PI3, SERPINE1, BICC1, ANG, TNS1, SPRY1, MMP3, PLEKHA6, TAGAP, LPAR1, NOX5, SLC2A5, SERPINB2, ZNF395, TNIP3, ITGB3, MS4A4A, ANGPTL4, SDC4, MT1X, PFKFB4, RNF145, MFAP5, PRDM1, TIMP1, VLDLR, GPR160, DKK1, SAA1, SLC2A1, EHF, CCR1, TMEM145, CALHM6, NRN1, TRAF1, CSF1
Column: ccr-23-2378_supplementary_table_s5_suppts5.xlsx-Sheet1-Unnamed_9

Genes (111): SLC7A11, SLITRK5, TAF9B, BCL2, TENT5B, PRKN, SECTM1, LIPC, IL31RA, SLC14A2, HAGHL, PLXND1, BBC3, AKNA, GUCY1B1, TRMT9B, PPARGC1B, WNT3, HMGCL, ACSS1, MAPK10, SPATA18, PACSIN3, PLEKHF1, FREM2, PITX1, TMEM37, SLAIN1, C5, HSPA5, ZNF608, LRATD2, SLFN11, ENOX1, CSPG4, IL27RA, PYCR1, PPARG, C6orf141, FBLN2, TLR5, PLXDC1, ABAT, CIITA, GATA2, BCL2L11, C11orf96, EMILIN2, RHPN1, ST8SIA2, CRISP3, FSIP2, SLC7A2, BMF, PDLIM3, DUSP23, EPHA5, ICA1, CRISPLD2, VASN, TRAPPC6A, SLC67A1, TTC39A, ADAMTS3, MMP11, C21orf91, CCDC102B, MDH1B, PMAIP1, ALDH5A1, TFAP4, LOXL3, MCAM, SDC1, SLC43A1, ACSM3, RNF125, TPPP3, TPPP, ST6GALNAC2, CDC42EP1, SMPDL3B, SLFN13, LHX6, TENT5C, CXXC4, C1QTNF6, MBOAT1, IQUB, LMO3, HEY2, STOX1, LZTS1, ULBP1, HRH4, DYNLRB2, CHCHD10, ANKRD31, TMEFF2, PER3, EPB41, NID2, HHIPL2, PAK3, SLC30A4, TIPE1, IGFBP2, S1PR1, TMEM184A, SNAP91, PHOSPHO1
Column: ccr-23-2378_supplementary_table_s5_suppts5.xlsx-Sheet1-Unnamed_10

Genes (25): CCL22, BTC, CCL24, CCL1, BMP6, ADIPOQ, BMP4, ANG, CCL7, CCL11, AREG, CCL20, CCL25, CCL28, CCL8, CCL26, CCL19, CCL17, CCL13, BDNF, AXL, ANGPT2, CCL2, AGRP, ANGPTL4
Column: ccr-23-2378_supplementary_table_s6_suppts6.docx-0-Supplementary_Table_6_Transcripts_in_a_common_SASP_profile

Genes (25): EGFR, CXCL11, CXCL16, CXCL8, CXCL2, CD55, CXCL13, CXCL6, FAS, CXCL10, CXCL5, CSF2, CPE, CXCR2, FGF2, CX3CL1, CXCL9, EGF, CNTF, CXCL1, CD9, FGF7, CSF3, CSF1, FAM131A
Column: ccr-23-2378_supplementary_table_s6_suppts6.docx-0-Supplementary_Table_6_Transcripts_in_a_common_SASP_profile_1

Genes (25): IL1A, IGFBP2, IL33R, GEM, IGFBP3, ICAM3, IGFBP1, IGFBP5, IGFBP6, IGF2, GABRA2, IGF1R, FGF9, GDNF, IGFBP7, GMFG, IGF2R, IFNG, HGF, IL1R1, ICAM1, IGFBP4, IGF1, FLT3LG, IL1B
Column: ccr-23-2378_supplementary_table_s6_suppts6.docx-0-Supplementary_Table_6_Transcripts_in_a_common_SASP_profile_2

Genes (25): IL6, IL7R, IL20RB, IL2RA, IL2, IL13RA2, IL7, IL1RN, IL11, IL5, IL18BP, IL12B, IL17D, IL6R, IL13, IL12A, IL27RA, IL6ST, IL16, IL4, IL3, IL17RB, IL10, IL15, IL4R
Column: ccr-23-2378_supplementary_table_s6_suppts6.docx-0-Supplementary_Table_6_Transcripts_in_a_common_SASP_profile_3

Genes (24): PLAUR, ITGA2, PTGES, NFKB1, PDGFA, MMP3, OSM, MST1, KITLG, SERPINE1, MMP1, PLAT, PLAU, PDGFB, PCNX1, MIF, PIGF, ITPKA, NTF3, LEP, MMP2, MMP11, NR4A2, LTA
Column: ccr-23-2378_supplementary_table_s6_suppts6.docx-0-Supplementary_Table_6_Transcripts_in_a_common_SASP_profile_4

Genes (22): TNFRSF18, TIMP2, TGFB3, TNFRSF10C, TNFRSF10D, TUBGCP2, VGF, TNF, TNFSF14, TNFRSF1B, TNFRSF1A, TGFB1, TIMP3, TYRO3, TNFSF18, THPO, TNFRSF11B, TIMP1, VEGFA, XCL1, TIMP4, WNT2
Column: ccr-23-2378_supplementary_table_s6_suppts6.docx-0-Supplementary_Table_6_Transcripts_in_a_common_SASP_profile_5

Paper: PMC10870201
